Paper: PMC12595022
Gene lists read by software from the paper's tables and supplementary files (Rummagene). Names were converted to human gene symbols, whatever the organism studied; row order is not kept.

Column: 41420_2025_2804_MOESM1_ESM.pdf-0-MDMX
Genes (6): PKM, FOXO1, AQP9, RPIA, PCK1, HK2
